Gene lists read by software from the paper's tables and supplementary files (Rummagene). Names were converted to human gene symbols, whatever the organism studied; row order is not kept.

Genes (18): C6orf47 CENPX F12 SEMA4D WHR1 F7 C3 CD80 DIO2 DIO3 ATP5PF ACKR2 MAB21L3 GPANK1 F8 MSH5 C12orf57 HMX1
Column: mmc1.pdf-0-G3
Caption: Supplementary Fig. 1Identification of antibodies targeting NRR1 and NRR2. Individual antibody clones arising from selections on NRR1 (A) or NRR2 (B) were produced and screened in ELISA for target binding. Binding was detected using an anti-FLAG antibody labelled with Europium. TRF signal was measured and antibody clones ranked according to signal intensity. For each target a total of 470 antibody clones were screened (1 out of 5 ELISA plates is shown) and the 96 top-ranked clones (black bars) were chosen for further characterization. TRF intensity is shown as fold change to a negative control (Neg. Ctrl.)

Paper: PMC3502869
